Gene lists read by software from the paper's tables and supplementary files (Rummagene). Names were converted to human gene symbols, whatever the organism studied; row order is not kept.

Genes (476): RAD18, MYL4, FAR1, SGPL1, RAB2A, CRYAB, TMED2, TIMM13, ARPC4, RPL11, SNX1, GPD1L, COLGALT1, ARL8B, MAP2K1, TAF15, UBQLN4, PHF6, GORASP2, TACC3, ACSBG2, CISD1, MBNL2, AK1, H1-5, CD2BP2, KGD4, NDUFA5, DDI2, PDCL3, GSTA4, NSF, TMX1, VAPA, SACM1L, ENSA, SCAMP2, SLC25A20, VTA1, DAB2, TARDBP, DUSP11, EZR, NPM1, PPP1CB, RBFOX2, EIF6, GLG1, ZNF608, PIP4K2C, CTNNB1, SCAMP4, MT-ND5, CAT, INF2, FKBP1B, SURF4, KRT19, SLTM, ATF1, ACTG1, ERAP1, COX6B1, PPP1R12A, EMD, MCM6, RBMS1, NUP155, CELF1, SF3B5, TUBB, PCNP, SRI, ATP2A2, RDH12, CTTN, ACTA1, DDAH1, BHMT, TMX3, IGF2BP1, CAMLG, FUBP3, SEPTIN6, TIMM8B, RPL8, ATXN2, ADPRH, DSP, SNRPC, ESD, HSPA1A, RPL15, RASL11A, RPS8, COL3A1, MOV10, PARP3, PITPNA, PHLDB2, LASP1, REXO2, ELOVL5, UQCRB, PRDX1, H1-3, SRSF9, RBM14, KRT18, TPD52, MYL1, OTUB1, RPL9, FAM3C, DDX5, ATP1A1, ATP2A1, RILPL1, PSMB2, ARFGAP1, EIF1B, RPS11, EIF3A, YLPM1, H1-10, SDF4, ADD1, ACTN1, MYH3, RASA4, CNN1, POLR2E, MTPN, DNAJB1, NDUFA2, TPD52L2, PDLIM1, NAGA, PALM2AKAP2, NDUFS7, TOM1L2, AKAP12, TRA2B, NT5C1A, PPP1R2, TIMCC, SF3A2, PLEC, ESYT2, KDELR2, KTN1, CTSZ, PEA15, MYL9, RAI14, MCFD2, SRSF3, FUBP1, PDLIM4, RPL26, SEC22B, PPIB, CASP6, CTSL, CD63, GCAT, SPCS2, SYNPO2, TBL1XR1, SPCS3, ATP5F1D, EVL, SARNP, FILIP1L, HSD11B1, TNNC2, HNRNPM, RGR, PARN, SLC25A6, KPNA2, PDCD6, TOM1, ATP5F1A, DBNL, GNL2, ATP5PB, PEX19, TPM3, VPS45, GOLGA2, MLF2, RBM45, UBL5, LMNA, LGALS3, RAP1B, ADAM10, VDAC2, VAPB, UAP1L1, GET4, TNNC1, SFPQ, ELOVL1, MBNL1, RUVBL2, SUMO3, GSTP1, KRT17, DECR2, BUB3, CAV1, CSTF2, PSMB5, CALM1, MYL2, P3H2, COL1A1, PTGES3, HAT1, SNRPA1, MESD, RAMAC, PLIN3, NOLC1, SULT1C4, CYBC1, ALAD, PAFAH1B1, TOMM40, CIAPIN1, PALLD, ROBO1, CDV3, HNRNPH1, UBE2V2, NUDT9, TMT1A, ZNF318, SLC20A1, LDB3, DCN, ZNF207, SERBP1, TMED10, SCO1, NECAP2, EPB41L1, SNAP29, PTPN6, SCPEP1, PAWR, MYL3, FXR1, COX7A2L, MAP4K5, USP10, EPB41L2, ATXN2L, LIG1, UBA5, PPP2R2A, GAPDH, RAC1, BCAT1, PDAP1, SNRPF, PRX, ACTB, UEVLD, DCTN4, MTHFD1, SRP54, CHCHD3, EPDR1, TRAPPC12, PRPF40A, SLK, TSPAN3, NUDC, RFC2, NES, ACADL, CAP1, DES, DNAJC10, RAB10, SLC6A6, COPS3, LMAN1, ZNF326, LSM14A, DNASE2, H2AC11, SF3B2, TWF1, GATAD2A, HGS, ZNF346, ARF5, LARS1, CTSB, BIN1, RPL29, CRIP1, TYRP1, SAR1A, MYH7, TPM1, PITRM1, RPL34, CAMK1, OPA1, RTN3, PRKAR1A, ARF1, NONO, TACC1, GCA, TPT1, DIABLO, SELENOF, CSRP3, CAPG, VAMP8, PRCP, TOLLIP, EEF1A1, EIF2B3, MYL11, PCYT2, ARRB2, CSNK1E, RAB6A, HMBS, CREM, CISD2, UBE2M, FLNB, PTGES2, CORO1B, CALD1, CNN3, GPX1, SVIL, EIF4A2, CTSK, CAPNS1, CHMP1B, ANXA4, RAB7A, PDIA4, ECHDC2, ACSL6, CSRP1, BAG6, EIF4H, LNPEP, RHOA, ATP5F1B, EIF2B5, VPS26B, SOAT1, DNAJA2, FBLIM1, PRRC2B, RPL23A, FAF2, TUBB4B, CLPX, BPNT1, KRT8, SNRPG, CYC1, MCCC2, PGRMC1, USP14, VIM, PDLIM7, GLS, EDC4, TBCB, EIF1, OXCT1, GNG12, AP2B1, HSPA2, SOD2, LMNB1, AGA, NSRP1, MAP4, HSPB7, CLIP1, NUP50, RPS28, ACTC1, NAA50, CKM, HMGB2, TAF9, CORO7, ARL6IP1, NUP153, RPL36A, CALU, MRPL12, POGLUT2, TIMP2, NCOA5, S100A16, HSPA8, RPL39, APRT, MYL12B, H2BC21, SNX12, CHTOP, EPB41L3, YBX1, RPS5, HABP4, PALM, CSNK1A1, SEC63, RPL6, PDXDC1, DCT, PPP4R2, UQCRFS1, SLC12A4, UBAP2L, PDLIM5, GTPBP4, FNTA, FKBP11, GNS, PREB, ATP5PO, MARCKS, MMP13, GATD3, ALYREF, KPNA6, TMED7, AIMP1, RAB14, DAP, PDIA6, CALCOCO2, PSMA3, PSPC1, ZNF622, CCDC90B, SSR1, CD151, NUP43, RPL19, NFS1, GPD2, CHMP4A, NHERF1, PPM1G, WDR18, SRSF2, SUMO1, CSDE1, OCIAD2, ATP2B4, PTGIS, DENR, CDC42, CRIP2, YKT6, TNNT1
Column: 40246_2014_22_MOESM2_ESM.xlsx-vitro-ratios-Gene_Symbol

Genes (919): SEPHS2, PABPN1, GNB4, OCIAD1, CPNE1, GFUS, NUP133, KIF2A, OLA1, PITPNB, IQGAP1, COPS2, ACAT2, CSDC2, ILK, MAPK12, RCHY1, UTP15, MAPK3, DNAJA4, SULT2A1, ASPH, NOC4L, AS3MT, GPD1, PSMC1, AIMP2, GOLGA4, NOP58, PFN2, NPL, PPP1R7, SRSF10, PAK1, NCAPH, STAU1, HSD17B4, PIR, AP1G1, SH3GLB1, RPA3, HMOX2, SSR3, CTSD, PCMT1, CSTA, CBL, CAMK2D, ADI1, TOP2A, ZNRD2, ZNF706, TXLNA, STK3, TMEM98, HNRNPD, U2AF2, HNRNPA2B1, JAGN1, UBXN4, PAK2, ALDH4A1, HNRNPR, ANKFY1, UGGT1, PSME3, SRPK1, SAP30BP, RPL13A, SYNJ2BP, APPL2, GRB2, DNPEP, SFRP5, RFC4, RPS15, RPS19, ARHGAP17, ARHGAP1, RPL31, SUMF1, BLNK, LMAN2, HSP90AA1, NUDT2, HM13, FEN1, ACTR2, NMT1, QRSL1, SH3PXD2A, YPEL5, UTRN, MYLK, CYTH2, WDR26, SLC12A2, CUL9, P3H1, CTBP2, ADH1B, CARHSP1, ARPC2, P4HA1, ZNF638, AIFM1, RPS21, CAVIN2, PSMD7, CSTF3, ACTR10, UQCRQ, EFHD1, ERLIN1, ZC3H15, SRBD1, NUDCD1, AKR1B1, LIPA, RBM12, COPE, GPS1, CDK4, NRBP1, UBE2C, MCTS1, RANGAP1, HEBP1, HPRT1, AGPAT5, KIF21A, EPRS1, APOE, RPS6KB1, AOAH, TGFB1I1, NOL7, PAPSS1, STAT1, SEH1L, RPL3, MMUT, ERGIC1, PKM, KDM3B, APIP, PPP4R3A, FNBP1L, TSTD3P, RNLS, RPS17, NDRG1, SAE1, RPL12, GDI2, CYB5R3, MDN1, SUFU, RPS10, PSAT1, SENP3, CPSF3, SF3B1, CLINT1, BLMH, RPL32, CSE1L, TRIM28, CDK1, VPS4B, USP7, MYEF2, MSRB3, UGDH, LMAN2L, PSMD11, CTH, PXN, MRPS7, VPS35, RPL5, KPNB1, DHRS11, GLRX, OSBPL8, ABCC1, CHURC1, PTGS2, PSMD10, ACADM, RPLP1, UCHL3, CTBS, FTH1, PFKL, NAP1L1, PRKRA, COL12A1, GAR1, OAT, CDC42BPB, TSTD1, RBM38, SPTLC1, NUTF2, FBP1, SNX6, ACADS, TPX2, MYADM, STXBP2, DOCK7, RPS25, FLNB, MYH11, CLIC4, NT5DC2, ACAD10, TBL3, DLST, COPS5, BTF3, KRAS, SERPINH1, SHMT2, PRXL2B, VAMP2, SIRT2, EPPK1, DHX15, PTRH2, ERP44, TUBB6, PSMD8, PTRHD1, MOB1B, HSBP1, HDAC2, PSMG3, EIF3L, CSNK2A2, GYG1, MYO1B, VPS26A, IGF2BP2, HSPA14, TSN, SCFD1, CAPN1, PYGL, CCT4, SPTBN1, CCNDBP1, SF3A3, SF3A1, BPNT2, SUCLA2, THRAP3, SMC1A, SCOC, TMOD3, H3C15, NUP93, ATL3, MAPKAPK2, DDX46, MRPS2, PSMD14, SNX7, SMNDC1, CLIP1, CHMP5, SNX9, CAND1, PGM3, COPG2, RAB27B, RPS9, TARDBP, CSK, MPI, PLAA, UCHL5, CDC73, AIP, QKI, TSLIG3B, CBR1, PPM1B, PAOX, EML4, SMARCC1, HK2, BRD3, PIN1, USP24, S100A10, WARS1, ALDH16A1, ACAD9, PLOD3, VARS1, EPN1, RPS15A, FBXW11, WDR55, SEC24C, NMD3, ATG3, PRMT1, SMC4, SAMHD1, SIRT5, RPSA, ARSA, MRPL16, RRAGA, RPS12, ZPR1, CPT1A, ATIC, MCM4, SON, SNX2, PRDX6, ECHS1, CPOX, GUSB, DDX18, PRPF8, GOT2, RPS23, EIF3F, PLIN2, NSDHL, ACTA2, LIG3, GRPEL1, ARID1A, TBCC, PSMC6, SLIRP, NDRG2, RWDD1, LTA4H, NASP, PSMC3, PRRC2C, MYH10, PSMD1, RPS2, PCCA, GID8, CDH2, TMLHE, PLPBP, CAB39L, AGPAT3, SUPT6H, IDI1, HADHB, GRSF1, IPO9, IMPDH1, PSMG1, RPS6KA3, MPHOSPH10, AKR1C8, POLR1C, ACTR1A, ERC1, ACIN1, TPM3, GBA1, METAP1, COPS8, VRK1, LEMD2, DHCR7, MRTO4, SELENOM, DPYSL2, TMEM263, VMA21, H2AC21, SF3B4, TARS1, MAP1LC3B, SMC2, FARP1, GPT2, CS, EIF2A, RFK, YTHDC1, RANBP2, NARS1, PARK7, ZMPSTE24, ACSL1, PPP3R1, ZYX, OGDH, TOMM70, GNPDA1, EHD2, ALDH1B1, SNX3, LRRC8A, CPT2, TUBB3, ITGB4, PPFIBP1, GLO1, GOLGA5, NAA10, CFB, EML1, DNMT1, ARAP1, MED28, RPA2, RPIA, WDR77, CBFB, ACAT1, SPPL2A, NOSIP, MRPL46, AFG3L2, STXBP1, DPP9, AASS, DDB1, EIF2S2, ACOX1, DHRS2, COMMD6, DRG1, EHMT1, DTYMK, DPY30, FLII, IPO11, PAICS, RPL7, PDCD6IP, NAPG, RBM39, LAMTOR2, SDF2L1, PSMD9, EFTUD2, SHMT1, GLYR1, DDX39A, RPL30, REPS1, GLB1, TRIM69, ACOXL, DHX29, SEPHS1, SERPINB1, RAB8A, FARSB, PUF60, TBC1D5, PSMD13, RPL18, GLOD4, VPS26C, DTX3L, DCTN6, DR1, LSM2, TOR1AIP1, ARHGDIA, BAZ1B, AIFM2, RBM25, LXN, AK4, RNF20, FSTL1, ATP5PD, MFN1, FH, ASF1B, PPA2, GRIK2, LAMTOR3, TOP1, RSU1, CRABP2, SAMM50, SPAG9, UBE2J1, BCCIP, CDC37, DRG2, PGD, MTA2, CPSF6, EEF1D, ATG7, VPS37B, CUL2, DHRS1, APEX1, AACS, CTNND1, NCKAP1, CTNNBL1, EIF5, NAP1L4, PPFIA1, CCDC6, COQ8A, PDCD11, GEMIN6, NQO1, EIF5B, HMGCS1, DCTN2, PHPT1, NUCB1, PACSIN2, RAB23, ACP1, NCSTN, CERT1, P4HA2, DDX42, ACBD7, SLC25A4, GBF1, HNRNPDL, TAX1BP3, MCM7, ALDH1L1, KLC4, PDLIM5, USF1, EIF4G2, USP4, API5, RRM1, NAA15, TUBA3C, NRDC, GET3, DDX39B, ACBD3, RRM2, VCL, SUMF2, SNX18, COL5A1, IGBP1, RPL4, DUT, TRMT61A, HNRNPC, POGLUT1, CTSH, PES1, SLTM, GLRX3, MYH2, STXBP3, MYO1C, NMT2, ABHD14B, RNASEH2A, GGA1, CDC5L, TRAM1, DCTN3, KIF15, PUS7, PGLS, NT5E, HINT1, APEH, MSI2, KLC1, PRMT5, PRKAR2A, SSU72, SRP72, EIF2B1, IPO5, HUWE1, IMPA1, PTPN1, PDCD10, DEK, NCAM1, ATP6V1H, EIF4A3, SH3BGRL3, TUBA1A, SEPTIN7, TBCD, PPP2R1A, AP1M1, SULT1C2, RPL38, ARHGEF6, CUX1, SSRP1, STK26, GM2A, XPO1, ABCE1, KNTC1, PLOD2, LYPLA1, GTF2I, IAH1, FASN, PAF1, MTREX, BIRC6, PDLIM7, SPIN1, MTMR8, PRPF3, CHURC1-FNTB, FNBP1, NUP58, SQLE, SMARCA2, DDX6, MRPL47, MAPRE2, UCK2, MCM5, PPP1R10, RDX, ARPC5L, ACO1, PARVA, ACP3, RCN1, LAMB1, ACTL6A, PRPS2, FABP3, SRP9, GNAQ, GCSH, SERPINA1, S100A11, LRP1, CTSA, CYFIP1, AKT1, EIF1AX, ADH5, USP5, SLC25A13, MAT2B, CMAS, EIF3H, RAE1, PCYT1A, EIF4E2, SEC31A, MYO18A, COPZ2, HSPBP1, POLA2, TNS1, PHGDH, NOP16, CARM1, ADSL, MAP1LC3A, EIF3B, PLXNB2, ASPSCR1, DNAJC8, G3BP2, RPL14, PSMD2, FKBP4, EIF3E, RIOK3, UBR7, CTSC, ARPC1A, MCM3, LSM5, CD2AP, CAB39, CRYZ, ATP6V0C, NAXE, DNAJC7, MPC2, AKR1A1, SUPT5H, AP2A1, NIFK, IRF3, SF1, ACTG2, CRK, SKIC8, FAM120A, MBD3, IQGAP2, YME1L1, TRIP11, MPP1, UFD1, SH3GLB2, GLMN, FDPS, ALDH1A1, CNDP2, SFXN1, SDCBP, NFKB2, HADH, ATG5, HSPA8, SMARCA5, NME2, USP48, TPP1, RPL6, DYNC1H1, PPP2R5C, VPS39, PPP3CA, PRPSAP2, ASL, AP3B1, COPB1, LYPLA2, GCLM, SUGT1, LUC7L, GNAI2, BCAS2, CAPZA1, MAPK1, BCL2L13, SPTLC2, LRPPRC, THBS1, MYCBP, TCERG1, ACTR3, ECPAS, FLAD1, RPE, GALK2, CAVIN1, DBT, DDX23, CHMP4B, SYAP1, ATP6V1C1, CCT7, PCYOX1, WIPF2, GOLGB1, OGT, GGCX, PTGDS, SF3B3, SETD7, SBDS, ETF1, UMPS, RPS13, MMS19, AP2M1, XRN2, ATP6V0A2, HSDL2, SYNGR1, RCC1, GALE, UBQLN1, GMPS, CREG1, DCTD, STAM2, SYNCRIP, GOT1, SNRPD3, ILF2, NAE1, PDCD5, PSMA4, GMFG, COPA, RPL24, OSBP, RHOB, RABGGTA, CHD4, TENT2, EIF3J, ECH1, CAP2, NUDT19, SUMO2, AK3, SNX5, NUP62, UFM1, HARS1, ETFA, PNPO, COPS4, MEAK7, DHRS12, PSAP, PPL, PYGM, A4GNT, PRPS1, ABCB7, HOOK3, SELENBP1, PRPF4, ADK, CPPED1, DNAJC9, SERPINB6, EEA1, SMARCE1, OGA, PMPCB, RHOT1, RPL21, NPEPPS, ERLIN2, GABARAP, FKBP15, RPRD1B, SEL1L, APTX, PFDN6, UGT2A1, IVD, PPP1CA, NFU1, SCCPDH, PRKACB, GCLC, MCEE, OSTF1, DYNLT1, ADPGK, PECR, SYPL1, CNPY3, CKAP5, MTRR, DKC1, TAX1BP1, GOLPH3, UBA1, TGM2, IQGAP3, PTGR1, SEC24D, COLGALT2, SDHAF2, NSUN2, EIF3M, BICD2, MCCC1, GNA11, ABCB8, BZW1, RNASET2, IPO7, AP3D1, AARS1, GSK3A, NMRAL1, VPS13A, ENAH, ALDH7A1, WDR12, CACYBP, ARHGEF1, SH3KBP1, NGLY1, SGTA, UBA6, ANXA7, TECR, FSCN1, HSPA13, ERLEC1, UHRF1, USE1, EPS15L1, IDE, PPME1, TNPO1, USP39, FAF1, MGMT, RPS26, UBE2L3, TP53I3, CHMP3, SMARCAD1, RBM17
Column: 40246_2014_22_MOESM2_ESM.xlsx-vitro-ratios-dorsal-Gene_Symbol

Genes (54): ATP5F1E, CAMP, CHRM4, CYP19A1, MT-CO1, TCAP, MT-ND1, PLAUR, MMP9, ACTA2, FTH1, LGALS3, CDC42, NOMO1, MMP3, NR5A1, KRT15, GPT2, HOXC13, MMP19, LGALS1, MMP13, KRT12, METTL24, CNFN, CDH1, ANXA1, PRSS27, MT-ND4, FBLN2, COL12A1, SPRR2B, POLD3, FSHB, MMP10, GH1, COL1A1, MC5R, LSM14A, MYH1, FBRS, PVALB, ACOD1, F11, TMSB4X, SERPINB2, MAFB, MYF6, TIMP1, HBB, PMP2, PRM1, TTN, MYOZ1
Column: 40246_2014_22_MOESM3_ESM.xlsx-Brain-The_values_are_log10_FC_between_regenerating_time_points_and_control

Genes (63): HOXD1, TASL, MAFB, ANXA1, LGALS9, UCP2, HBB, CD93, ATP6V0C, HIGD1A, CDC42, VSX2, FCGBP, HOXC12, CNFN, TMSB4X, GNS, HOXC5, PFKP, BLNK, MYH1, MMP10, VIM, IRF1, METTL24, RPL10, TNC, ALOX5, PLAUR, PI3, ARL11, F11, STK17A, CTSL, MMP3, NEFM, OLFML3, MRTFB, MAPK6, DNAJB6, TIMP1, KRT12, MMP9, PMP2, GBP4, CAMP, HMGN2, SPRR2B, FTH1, JUNB, OTX2, KRT17, KRT5, TLL1, ARG1, MMP19, HOXC13, RRAD, ACOD1, PISD, TBX4, HBA1, MSI1
Column: 40246_2014_22_MOESM3_ESM.xlsx-Forelimb-The_values_are_log10_FC_between_regenerating_time_points_and_control

Genes (55): INHBA, CNFN, GSC, KRT5, TAGLN, TAPBP, PRSS27, PVALB, FBLN2, NEFM, NR5A1, STX7, GSTO2, FCGBP, METTL24, KRT8, PENK, MSS51, TNC, TIMP1, TMEM61, CTSL, JUNB, CAMP, MMP3, CDC42, ACTA2, MC1R, ARG1, ARL11, MMP19, MMP9, MMP13, JPT1, TUBA1C, HBB, KRT17, MMP10, PLAUR, GPT2, DLX3, HBA1, SERPINB2, MSX1, F11, F2, COL12A1, CYP19A1, MYH1, MRTFB, PI3, FN1, KRT12, TAF6, KRT15
Column: 40246_2014_22_MOESM3_ESM.xlsx-Heart-The_values_are_log10_FC_between_regenerating_time_points_and_control

Genes (78): JPT1, H4C1, FBLN2, OLFML3, HOXD1, LGALS9, GNS, GBP4, BLNK, INHBA, PLAUR, STK17A, MAFB, KRT12, CTSL, CXCL10, MSX1, DNAJB6, TMSB4X, VIM, PRSS27, WNT5B, F11, RPL10, TKT, FTH1, VSX2, SDF2L1, BIRC2, ARL11, PISD, ACOD1, MRTFB, H2AX, NEFM, FCGBP, MMP9, PI3, TNC, FN1, MSI1, HIGD1A, CDC42, METTL24, HMGN2, ARG1, KRT5, OAZ1, IRF1, JUNB, GH1, RAB11A, CD3G, FBRS, MMP13, TUBA1C, CNFN, ATP6V0C, CD93, RRAD, MAPK6, PMP2, TIMP1, PENK, HOXC13, DLL1, HBA1, PFKP, KRT17, MMP19, MMP10, HBB, MYL6, TASL, ANXA1, CAMP, MMP3, PRDX1
Column: 40246_2014_22_MOESM3_ESM.xlsx-Hindlimb-The_values_are_log10_FC_between_regenerating_time_points_and_control

Genes (115): HOXB3, TAPBP, PFKP, TIMP1, HSP90AB1, CCN2, HDLBP, PISD, TUBA1C, WNT5B, GPATCH4, FN1, NRIP1, PDLIM5, TET1, SMC1A, FBLN2, MYH6, NOMO1, CTSL, CAMP, MCM3, H3C1, TMEM61, ATP1A1, GPR75, KCTD16, PER1, IGF1R, ID2, GAPDH, CHRM4, UCP2, VPS13A, VIM, MYF5, WNT10A, GSC, TKT, TAGLN, SDC2, INHBA, NKX3-2, RAB11A, HIPK3, EN2, PLP1, TNC, KRT17, GOLGA4, MMP9, BMP2, MSI1, RRAD, KITLG, MMP19, MYCBP2, OPRM1, TRIM69, F11, ALDH9A1, HOXA4, RNASEK, COL12A1, TSPAN4, CHST2, VASP, ARPC1B, RBM4B, NCAM1, HOXC12, MAPK6, RPL10, PAX6, MAFB, METTL24, JUNB, MYL6, FGFR1, DST, SOX2, PI3, JPT1, RARG, CDC42, GPD1, MMP3, MMP10, TAF6, ARL11, HES1, MYH1, PLAUR, MYOZ1, CRYBB1, FCGBP, HOXB1, COL1A1, BLNK, FBRS, DLG3, TIMM17A, TUBB, MMP13, TMSB4X, IKZF1, MRTFB, KRT12, HOXC6, KTN1, F2, BIRC2, GNS, KRT8, HOXC13
Column: 40246_2014_22_MOESM3_ESM.xlsx-SpinalCord-The_values_are_log10_FC_between_regenerating_time_points_and_control

Genes (67): CXCL10, MYL6, MMP13, BIRC2, DNAJB6, HOXC12, CDH1, FN1, RAB11A, FBLN2, STK17A, METTL24, CNFN, MMP19, ATP6V0C, RBM4B, ATF4, TASL, ACOD1, FBRS, COL12A1, FCGBP, KRT5, MYH1, FTH1, CAMP, PMP2, GDF3, ANXA1, PI3, TIMP1, KRT17, H2AX, TUBA1C, F11, F2, GOLGA4, MMP9, CIRBP, VASP, BMPR1A, MRTFB, DLL1, ARG1, HLX, MSX1, TUBA4A, H4C1, HMGN2, RAD51, CTSL, KRT12, LGALS9, PRDX1, HNRNPM, VIM, RRAD, TNC, MMP10, PLAUR, INHBA, GLI3, ARL11, BLNK, CCNB1, TRIM69, IRF1
Column: 40246_2014_22_MOESM3_ESM.xlsx-Tail-The_values_are_log10_FC_between_regenerating_time_points_and_control

Genes (60): TXN, LDHA, MRPS21, PCMT1, BCCIP, RPS8, SH3BGRL3, TALDO1, ZNF250, TUBB6, HIGD1A, TMSB4X, PGD, HSBP1, RPS3A, ACTG1, SVIL, BRIX1, LCP1, UXT, MT-CO2, FAM32A, DERL1, MT-CO3, RTF1, VPS29, ZNF586, CPTP, PRDX1, HS3ST1, CYCS, SNRPN, NDUFB8, CLPP, RPL12, H2AZ1, MYL6, POMP, SERPINB6, DYNLL1, SETD2, FSBP, PRXL2A, BTF3L4, COX4I1, TSPO, DEGS1, RGS18, PTPRE, ARPC1B, PKM, EEF1B2, PMP2, ACOX1, NPPA, CLU, SRSF3, MMP8, MVB12A, GPX1
Column: 40246_2014_22_MOESM3_ESM.xlsx-Dorsal_iris-The_values_are_log2_FC_between_regenerating_time_points_and_control

Genes (49): RETN, APOL3, SUGP1, C4A, BLVRB, A2ML1, ADH4, VRK1, F10, ITGA2B, GSTP1, TGM2, SPTBN1, C1R, BPGM, ALDH9A1, DNASE1L3, TXN, GYG1, ALOX12B, C2, ALOXE3, ALAD, TUBB2B, C4BPA, SERPINB1, FTH1, FCN1, C1S, NCAN, ANXA1, PRXL2B, HBB, MAPT, TREX2, HBA2, PRDX2, C7, NMRAL1, HBA1, EPB42, CFB, IARS1, PLA2G4A, GSTO2, SERPINB10, GSTO1, PDIA6, PFN2
Column: 40246_2014_22_MOESM3_ESM.xlsx-MS_Heart-The_values_are_log2_FC_between_the_regenerating_time_point_and_control

Genes (60): ATP11A, TINAG, FGG, COL13A1, KRT19, ZNF777, ALPK2, SLC25A24, CWC15, OR2AT4, TMPRSS9, ITSN2, ISYNA1, HCAR3, CCDC88C, POSTN, FHDC1, DAGLB, NOS1, PVALB, DHRS4, RPL12, CACNA2D3, NET1, KRT12, ZDHHC21, SYNE2, NR2C2, PSMB8, MYL3, MYO9A, ZPR1, RPL7L1, DDX46, TLR6, ST3GAL5, NAV1, COL5A2, EVI5, EZR, RPS20, MSANTD4, FAM53A, TPM3, KDM3B, COL1A1, PMFBP1, SAMD9L, IL7R, INVS, MYL5, MNT, CYP2F1, SORBS1, NBPF20, IRS4, FGB, PALM2AKAP2, MYO1E, MICB
Column: 40246_2014_22_MOESM3_ESM.xlsx-Ax_Limb_prot-Values_are_FC

Genes (824): SOX4, KAT8, PCDHGC3, ZFAND5, IL6ST, BCAN, LPGAT1, APCS, PLEK2, HYAL4, DPYSL4, LGR4, NDE1, TMEM237, RAB25, TDG, CHMP6, DUSP5, SOX11, HK2, DNM2, RAB31, RNF128, GADD45G, ERRFI1, ARRDC2, GLI3, TYRP1, IDE, TUBB6, CDK8, HACD3, MYC, CYBA, SMOX, MOB3A, ARL4D, ZMYND19, IRF7, MSI2, PAK2, GEMIN6, RGS8, MDFIC, CDK2, VGF, PPID, RDH12, SDC1, SOCS3, BAMBI, TLR8, SERPINB8, ZFP36, TFPI2, TAX1BP3, ABCF3, HPF1, TFRC, ACTG1, CNN2, WDCP, CEACAM6, SOCS1, TFF2, TNFAIP3, PALLD, B3GNT2, FHOD1, TCN1, LCP1, PARM1, PARP16, STEAP4, YKT6, PIM3, CCNL1, PMEPA1, VAMP8, DUSP1, MEGF11, MIEF1, ELF4, FZD2, TEX2, LIPG, B4GALT1, FGL2, DSC3, TMEM50B, ITGA2, EGFR, LAMA1, ZSCAN2, ARL11, MARCKSL1, H1-4, TNFRSF12A, POSTN, WIPF2, CUL1, TTK, PTCD3, WDR3, MLANA, GOLM1, MLLT3, LMO3, VWDE, CLEC4M, NNMT, ATP6V0B, TF, ANAPC5, CXCL8, MMP12, F2RL1, SERPINB10, NANS, AQP3, PUS3, MST1, STEAP1, PGD, BLMH, ROR2, IL11, XBP1, PRSS33, TMCC1, LMNA, KRT14, ERO1A, STX11, CASP3, SMAD4, KDELR1, MANF, PCLAF, KCNK6, HOXD11, GLMP, CLEC4E, SPRYD3, RAB6B, AHR, MOV10, TNN, NECTIN2, TNK2, CCAR2, PLEKHG4B, ADCY4, TNPO3, SPIRE1, TSPYL4, MED24, TRIB1, TANK, NICN1, ADAM8, EDIL3, CUEDC2, GART, OPTC, KEAP1, HVCN1, EHD4, EPHB3, TGM2, HSP90AA1, USP2, FBLN1, ARAP1, SALL4, KRT10, TGM3, TPRG1, TACC2, TM4SF1, HEATR3, REEP4, NFATC1, ZNRF1, HNRNPUL1, WFDC3, HSPA12B, KCTD1, FBLIM1, LYZ, RTL1, VCAN, UBIAD1, SLC7A8, ORC2, TFPI, ZMYND8, BIN3, TGFBI, CCN1, NT5DC2, BTN1A1, IL17RD, THBS2, FOXO1, MMP10, SLC68A1, NR4A3, C3, NUP160, L3MBTL3, MAT2A, DPY19L4, LGALS9, MUC15, GPR84, HDHD5, C9, RUNX1, RHBDL2, MCM7, PLAT, CRTC1, SEMA3F, KIF11, PLIN2, AP3B2, ARG1, WFDC2, TGM6, ZNF574, TNFAIP1, ITLN1, PGAM1, MRTFB, PRSS21, SPI1, IRS2, PTGS2, TNC, MMP1, HMGA1, GJA1, DEGS1, CSE1L, SLC37A2, CELF1, PFKFB1, PRKAB1, HMGCS2, STXBP1, TRIM8, CXCR2, ZCCHC4, CXCR1, XPO4, RSRP1, EREG, ACAN, HMOX1, FUT3, LSP1, FUCA2, UMOD, PRG4, TRIM16, MMP2, ASF1B, TCEANC2, CYP4A11, DNAJC15, ANTXR2, SGMS1, MON2, OTOG, ATF3, DCLK1, SULF1, MSRB1, FOS, TRIM23, STC1, FAM91A1, ADORA3, RRAS, ZMPSTE24, SPTLC1, PHLDB1, TGFB1, DCT, CARM1, ALOX5, OTOGL, FICD, FREM2, GADD45B, DGAT2, UBE2R2, SDCBP2, SDS, CLK3, MCL1, TRPS1, MXI1, AQP4, PFKFB4, CXCL14, PLAC8L1, KAZALD1, CSF1R, KIF20A, PRRX1, G0S2, SH3GL1, RDH5, BMPR2, RNF125, IL4R, NAPEPLD, CLPTM1, TMEM134, SEC23B, CXCR4, USP44, MLEC, IFIH1, LTA4H, TRERF1, GRN, HBG2, MYSM1, KIF26B, HMMR, KAT6B, PRDM1, CD5L, ZNF217, CREM, HSPA1B, NUP210, IFITM1, RCC1, PARP3, WFDC8, ZMIZ1, SOAT1, C5AR1, VGLL4, CTSK, CD63, ZNF658, MAS1, DHX38, BCL2L1, KRT6C, KHDC4, ATP6V1B2, LGMN, CAPN7, MCM5, SLC16A1, CYP2C18, LRRC58, DUOX2, UGCG, MUC16, EMILIN1, SINHCAF, PHLDA2, MCM6, EYA1, KLF4, SAMD9L, INTS1, OSTM1, CYBB, PKP1, MRTO4, ZDHHC5, SLC38A2, NFIL3, RHOB, EPCAM, SAYSD1, MMP3, DSG2, MAP1B, SETDB1, TMEM120A, SART3, FRMD4A, UHRF1, BATF3, SGK1, ARHGEF5, HIF3A, KRT17, ETV6, CFB, RSPRY1, HAUS6, CRKL, PPM1M, KLF6, GNAQ, DNAJB9, MFSD1, SNX10, ARID5B, RPS6KB1, ADCY7, VASH1, MGAT1, DNAJB5, ATP6V1C2, MARCO, CHIT1, ETF1, MSN, GPX1, GAD1, JARID2, PPP5C, IGSF6, ST14, SFRP2, IFRD2, PRTN3, DNAJC5, NAIP, TECTA, CPT1A, TLR2, SLC30A1, CALCB, PKP3, MPO, FGFBP1, TMEM138, PDE4B, TMEM43, SAMSN1, RRAD, DCBLD2, TCIRG1, CEACAM5, SMARCC1, APPL2, MAPK6, ZBTB39, TOLLIP, CAPG, ENTPD1, IL1B, LY86, ARG2, HS3ST1, EPN3, ACSBG2, MTHFD1L, MRM1, CLCA2, DAW1, SLC25A33, TRIM63, CAD, CES5A, URGCP, RNF111, ANGPTL2, C5orf34, PFKFB3, APLP2, TSN, KBTBD2, TCIM, LEP, IQCB1, PRPF39, HSPA5, RAP2B, ARHGEF12, CORO2B, LRIG2, POLD1, MTBP, ETS2, ELL2, EPPK1, CCNJ, PPRC1, DSEL, UGDH, IGSF10, HAS1, B3GNT5, CAMK2D, GPNMB, ARL9, HSPA13, MCM4, CD53, PRXL2A, MUC17, VPS37B, LOX, PGGT1B, PRG2, SRD5A2, SCG2, SLC11A1, MPHOSPH10, SUSD6, MMP9, KCTD2, NCF1, MDK, BCL2L10, SNX18, MDM2, SLC39A6, KLHL20, THBS1, EAPP, RPS4Y1, MMD, WNT5B, JUN, HOXD10, DDX19B, TGM5, CAMK1, MYBL2, RBM4, CCNB2, PTPRJ, SELENON, USP49, KIF26A, MPV17L2, LYVE1, RAD51AP1, GFPT2, ZC3H11A, TIMP2, STX5, ABCB4, CRABP2, CRYBG2, ABCA1, APCDD1, MATN4, GCFC2, MAP2K3, SNIP1, TIMCC, FDPS, RND3, MMP8, TOP2B, LARP6, CCR2, COQ10B, ASTL, STK38L, BCL2L11, LYPLA2, TRABD, MPZL3, NDC80, ITGAD, AREG, UAP1, ACP5, DNAJC11, SALL3, PSEN1, MEX3B, LRRC32, SLC6A14, UTP14A, ACTR1A, IL20RB, PDSS2, CDC25C, TNFRSF6B, FSTL1, VSIG4, SNAI2, CDH6, RAI14, TFF3, FARP1, CBFB, MAPK8, OLFM4, XDH, EDEM3, PFKL, ECT2, EFTUD2, SLC2A1, HSPA6, SERPINE1, PLIN3, A2ML1, MSLN, PRAM1, DUSP7, TKT, UBE2J1, PLA2G7, PCK2, WWC3, ZC3H10, CHSY1, SACS, TREX2, SUFU, WFDC5, ADGRL2, ZIC2, TARS1, UTP18, PPP1R3C, CANT1, TCF19, DSG1, HAS2, C17orf67, ITPR3, CES2, MRC1, ATP6V0A1, MST1R, NYNRIN, PRCP, HMGA2, TAC1, NFRKB, MOXD1, TFAP2C, PCSK9, CHAC1, ABHD17B, KDM6B, CERS5, CALB1, EPYC, HERPUD1, RETSAT, UNC45A, RBMXL2, ALG2, H2BC1, SUV39H1, ADIPOR2, ITPKC, ABHD17A, PRB3, EPHA7, IFI35, IGSF3, SLC15A4, APLP1, PLK1, BCS1L, OTOS, DLGAP4, GLUL, TFDP2, SALL1, F3, ACSL4, PWP2, BTG1, TNFRSF21, PIK3R3, NCAN, NR4A2, CARD9, ANOS1, RBL1, ANTXR1, ACOXL, JUND, EHD1, UMODL1, SLC44A4, RBM14, SATL1, IL13RA1, DESI1, WLS, MMP13, PTPRC, LECT2, ALOX15B, SH3BP5, ROBO1, PLBD1, LPIN2, DIXDC1, RBM10, RUNDC3B, TLCD1, FAM107B, RNF20, FANCD2, NCF2, PTPRG, TENT5A, LTB4R2, PRICKLE2, HRNR, MMP19, RCC2, SLC14A2, TGM1, FAM168B, NASP, SPAG1, AQR, MMP14, ZNF687, PTPN6, CCL24, LIMA1, TENM4, STOM, KDM3A, SFTPD, GIMAP7, F2RL2, SDF2L1, GALNT4, MYO10, PKN3, RAB9A, C1QA, LMO1, GP2, TRPV6, ALAS2, FBP1, NDC1, EEF1E1, KIF22, DDX28, LAMA3, SLC20A1, ODC1, SHH, PNP, H2BC26, EFHD1, PTHLH, MYLK, CDC23, CHST2, LAMB3, ZNF185, SIK1, CDCA7, ZYX, ADAP1, VSIR, RCOR1, SCARB2, PAMR1, LUZP1, SAT1, F13A1, SLC35B4, STK4, GPR35, ABR, CYP2J2, SDC4, MECOM, TMEM181, PUS1, FABP2, CLPTM1L, NCCRP1, TIPRL, AIF1, MGA, WNT5A, CITED1, MYO1F, MUC5B, ARHGAP1, PCDH7, ARL8B, DNAJB1, C3AR1, SLC9B2, NCOA7, TOP2A, GRWD1, ADAMTS1, DSC2, MIDN, VWA7, CCNL2, AAMP, KRT6B, HELZ2, HS1BP3, NOTCH3, HSPA9, DDIT4, NOX3, KCTD9, LARP4, ANO10, PLEC, KRTAP9-2, CLBA1, TRAF3IP2, ADAM28, CEMIP2, APEX2
Column: 40246_2014_22_MOESM3_ESM.xlsx-Ax_Limb_RNA-seq-Data_information_for_individual_genes_can_be_retrieved_from_www_axolomics_org

Genes (26): KRT12, EGFL6, MALL, TECTA, UMOD, SERPINE1, SALL4, UBC, MSX2, DSG1, DNASE1L3, LAMB1, MAP2, BMP4, HBD, PSCA, DYNC1I1, KRT5, ALDH1A3, WNT5A, ARHGEF5, APOC1, BMP2, TGM1, GJB6, TMEM11
Column: 40246_2014_22_MOESM3_ESM.xlsx-Ax_Reg_Epith-Data_information_for_individual_genes_can_be_retrieved_from_www_axolomics_org

Genes (26): CNEP1R1, CYP4F22, ATP6V1F, CYP7B1, CP, CHIA, CTSL, C3, CUL2, CFB, ADH1B, ALDH1A3, ACSBG2, ACY1, ATP6V0D1, ATP2A1, ALPL, CTSA, COX5B, ALOX5, ABCF2, ALDH18A1, ARAP1, CKM, ASS1, CYBB
Column: 40246_2014_Article_22.nxml--Unnamed_0
Caption: for multiple selections between the regeneration and control groups (false discovery rate, FDR < 0.0**5**)  Genes with GO term related to metabolic process that are up-regulated in the ventral iris during regeneration versus controlSLC22A2SLC9A3R2SOD1SULT1B1SULT1C2SYTL2TGM1TPP1TTLL12TUBB3VCPXPNPEP1

Genes (26): FN1, EPX, FBP1, ECM1, GLUL, FKBP4, ACOD1, DDX5, DGAT1, FEN1, GCAT, IDE, DCN, HECTD1, ENPP4, GLB1, ECI2, H2AC21, GCLM, DNM2, ITGB2, F13A1, PRXL2A, DNAJB11, FASN, GBF1
Column: 40246_2014_Article_22.nxml--Unnamed_1

Genes (24): MYO18A, NCKAP1L, PGD, MPO, P2RX4, LYZ, LYN, MCM5, PNP, NMT2, PLD3, NRAS, NUP155, NUP210, MYO5A, LARP1, PAFAH1B2, MPDU1, NCF2, MDN1, NADK2, MCM6, NAAA, MOB1B
Column: 40246_2014_Article_22.nxml--Unnamed_2

Genes (25): SLC25A40, RNLS, VWA8, PTPN6, SDR16C5, PZP, TBC1D9B, RCC1, PRTN3, RNF213, RFC5, SYK, USP24, PRSS16, BUD23, PTPRC, PRRC1, TOP1, SERPINB6, SQSTM1, RECQL, SGPP1, UNC45A, SMPD3, SERPINB10
Column: 40246_2014_Article_22.nxml--Unnamed_3

Genes (21): CTSS, ADA2, AGL, ABCB5, ATAD1, ATG7, CAPN5, DMGDH, DCTN1, CUL5, CLYBL, DLG1, CYP2A13, AK4, CDIPT, OARD1, CP, ALG11, CYP2J2, COPS3, ADH4
Column: 40246_2014_Article_22.nxml--Unnamed_4

Genes (21): HAGH, MYH11, F8, ECHDC2, MARCKS, GLUL, GNAI1, H2AC11, NDUFB4, FBN1, MTCH1, KLC4, GMPR2, HMOX2, FAM162A, GALE, GNA14, MT-CYB, LANCL1, EHD2, GRHPR
Column: 40246_2014_Article_22.nxml--Unnamed_5

Genes (21): RGN, PTGR1, PYGB, PNPO, RAB3D, RAB7A, SERPINI1, PNP, RTN4IP1, RABGAP1, PRKAB1, PTK2, NIT2, PTPRD, PI4KA, PRKAR2B, HACD3, PLCG1, OXCT1, SEPHS1, RAB27B
Column: 40246_2014_Article_22.nxml--Unnamed_6

Genes (12): TUBB3, NHERF2, XPNPEP1, TTLL12, SYTL2, SLC22A2, SULT1B1, SOD1, TGM1, VCP, TPP1, SULT1C2
Column: 40246_2014_Article_22.nxml--Unnamed_7

Paper: PMC4271507
